Paper: PMC12069300
Gene lists read by software from the paper's tables and supplementary files (Rummagene). Names were converted to human gene symbols, whatever the organism studied; row order is not kept.

Column: Table2.xlsx-Feuil1-Unnamed_6
Genes (1989): A4GALT, AASS, ABAT, ABCA8, ABCB1, ABCB10, ABCB5, ABCG1, ABHD12B, ABHD15, ABITRAM, ABTB2, ABTB3, ACADM, ACBD5, ACER2, ACER3, ACHE, ACKR3, ACOT1, ACOT4, ACOT8, ACSBG1, ACSS1, ACTA2, ACTN2, ACTN4, ACTR3, ACVR1C, ADAM22, ADAM28, ADAM9, ADAMTS10, ADAMTS12, ADAMTS18, ADAMTS19, ADAMTS7, ADCYAP1, ADCYAP1R1, ADGRA1, ADGRB1, ADGRB2, ADGRB3, ADGRG1, ADGRG6, ADGRL2, ADGRV1, ADH1C, ADIPOR1, ADORA2B, ADPRH, ADRB1, ADSS1, AFAP1, AGAP2, AGAP9, AGL, AHR, AIFM2, AIG1, AJAP1, AK2, AKNAD1, ALCAM, ALDH1B1, ALDH3A2, ALG10B, ALG8, ALKBH3, ALPK2, ALPL, AMDHD1, AMN1, AMOT, AMOTL1, AMPD3, AMPH, AMY2B, ANGPT1, ANK1, ANK2, ANKH, ANKMY2, ANKRD12, ANKRD18B, ANKRD29, ANKRD30BL, ANKRD33, ANKRD36B, ANKRD45, ANKRD6, ANKS1B, ANKS3, ANLN, ANO3, ANO8, ANOS1, ANXA11, AOX1, AP3M2, AP3S2, APBB2, APC2, APLNR, APOBEC3G, APOL4, APOO, APP, AQP6, AR, ARAP1, ARAP2, ARC, ARHGAP11A, ARHGAP18, ARHGAP19, ARHGAP20, ARHGAP31, ARHGAP32, ARHGAP44, ARHGAP45, ARHGDIA, ARHGEF17, ARID5B, ARMCX3, ARMH3, ARMH4, ARNT2, ARPC5, ARPIN-AP3S2, ARR3, ARSB, ARSG, ARSJ, ARX, ASAP1, ASB1, ASCL1, ASMT, ASPH, ASPM, ASTN1, ASTN2, ASXL3, ATAD2, ATG10, ATOH8, ATP10B, ATP10D, ATP13A4, ATP1A2, ATP23, ATP6V0A4, ATP6V0D2, ATP6V1B2, ATRNL1, AURKB, AXL, B3GALT1, B3GLCT, B3GNT9, BAG3, BASP1, BAZ1A, BBC3, BBOF1, BCAN, BCAR3, BCL10, BCL11A, BCL11B, BCL2L2-PABPN1, BEGAIN, BEND3, BEND4, BEND5, BET1, BEX5, BGN, BID, BLOC1S2, BMPER, BOC, BPIFA2, BRCA2, BRINP1, BRINP2, BRINP3, BRIP1, BTBD17, BTBD19, BTBD3, BTBD8, BUB1, BZW2, C10orf88, C11orf96, C14orf132, C14orf39, C15orf40, C17orf107, C18orf21, C18orf54, C1QL1, C1RL, C1orf115, C20orf141, C2orf80, C3orf70, C4A, C4B, C6orf132, C6orf89, C7, C7orf33, C8orf34, C9orf40, CA12, CA13, CA2, CA8, CACNA1B, CACNA1C, CACNA1E, CACNA1G, CACNA1I, CACNB1, CACNB3, CACNB4, CACNG6, CAD, CADPS, CALCOCO2, CALD1, CALHM2, CAMK2A, CAMK2N1, CAMKV, CAPN5, CARD6, CARHSP1, CAV2, CAVIN1, CBLN2, CBR3, CBR4, CC2D1B, CC2D2A, CCDC102B, CCDC127, CCDC14, CCDC146, CCDC152, CCDC163, CCDC18, CCDC3, CCDC33, CCDC60, CCDC68, CCDC74B, CCDC78, CCDC85A, CCNA1, CCNB1, CCNB2, CCND1, CCND2, CCNE2, CCSER1, CD160, CD1D, CD24, CD302, CD38, CD80, CD82, CD99, CDC14A, CDC6, CDCA4, CDCA7, CDH12, CDH2, CDH23, CDH4, CDH6, CDH9, CDK1, CDK11B, CDK6, CDK8, CELF5, CELSR1, CENPF, CENPK, CENPN, CEP120, CEP128, CEP15, CEP170B, CEP78, CES1, CETN3, CFAP20DC, CFAP221, CFAP251, CFAP47, CFAP70, CHD1L, CHD3, CHEK1, CHL1, CHML, CHN2, CHODL, CHRM1, CHRNA3, CHRNA5, CHRNA9, CHST1, CHST11, CHST14, CHST15, CHST3, CHST6, CHSY3, CIPC, CITED4, CKAP4, CKS1B, CLCN3, CLEC2L, CLEC4M, CLIC5, CLIP2, CLK4, CLRN1, CLVS2, CMIP, CNGA1, CNGA3, CNGB3, CNIH4, CNN2, CNNM4, CNR1, CNTN4, CNTN5, CNTN6, COA5, COBL, COG2, COL13A1, COL15A1, COL17A1, COL1A2, COL22A1, COL23A1, COL24A1, COL26A1, COL4A3, COL4A4, COL5A2, COL6A2, COL6A6, COQ10A, CORO1C, COTL1, COX19, COX5A, COX6C, COXFA4, CPAP, CPLX2, CPLX4, CPNE1, CPNE2, CPNE5, CPSF2, CPZ, CRABP1, CRACD, CRAT, CREG1, CRH, CRHBP, CRISPLD2, CROT, CRTAP, CRYAA, CRYZ, CSF1, CSF2RA, CSGALNACT1, CSMD3, CSRNP1, CSTF3, CTNNA2, CTNNA3, CUL1, CUL7, CWC15, CX3CL1, CXCL5, CYP26C1, CYP2S1, CYP4X1, CYSLTR2, DAAM2, DACT1, DACT3, DBN1, DBNDD2, DCAF1, DCBLD2, DCHS1, DCLK2, DCN, DCST1, DCST2, DCX, DDB1, DDN, DDR2, DDX11, DDX20, DDX55, DDX59, DDX60L, DEFB119, DEMA1, DENND2C, DENND3, DEPDC1, DEPDC1B, DEPP1, DEPTOR, DERA, DESI1, DGCR6, DGKE, DGKQ, DHDDS, DHRS11, DHRS4L2, DHRS7, DHX16, DHX35, DIAPH3, DIO2, DIPK1B, DIPK2A, DISP3, DIXDC1, DLC1, DLG3, DLGAP1, DLGAP2, DLGAP5, DLL4, DLX1, DLX2, DMBX1, DMRTC1B, DNAAF9, DNAH14, DNAH6, DNAJC15, DNAJC19, DNAJC22, DNER, DNMBP, DOCK11, DOCK7, DOK4, DRAM1, DRAXIN, DRC11, DRC8, DRD5, DRP2, DSC1, DSC3, DSN1, DTL, DTNBP1, DUSP16, DUSP28, DUSP6, DUT, DUXB, DYM, DYNC1I1, DZIP3, E2F2, E2F7, ECHDC2, EDA, EDA2R, EDIL3, EDN3, EDNRA, EFCAB13, EFNA5, EFR3A, EFS, EGF, EGFLAM, EGFR, EGLN3, EHBP1, EHBP1L1, EIF2AK2, EIF5, ELAPOR1, ELAPOR2, ELAVL3, ELAVL4, ELF4, ELK3, ELL2, ELMO1, ELOVL3, EMB, EMID1, EMILIN3, EMP2, EMX2, ENDOD1, ENG, ENOSF1, ENPP4, ENPP5, ENTREP2, EPHA10, EPHA3, EPHA4, EPHA5, EPHB4, EPHB6, EPHX2, EQTN, ERAP2, ERBB3, ERMAP, ERV3-1, ESD, ESRRG, ESYT1, ESYT3, ETV1, EVA1C, EXOC6, EXOSC6, EXTL2, EXTL3, EYA4, EZR, F11R, F13A1, F3, F8A3, FADS6, FAIM, FAM107B, FAM114A1, FAM120B, FAM131B, FAM149A, FAM151B, FAM153A, FAM156A, FAM163B, FAM171A1, FAM181B, FAM234B, FAM237B, FAM43A, FAM47E, FANCB, FASN, FASTKD1, FAT1, FAT3, FAXC, FBXL7, FBXO22, FCGR2A, FGD1, FGD6, FGF1, FGF10, FGF13, FGFBP2, FGFR1OP2, FGFR3, FH, FIBCD1, FIGNL1, FKBP4, FLNB, FLT3LG, FMN1, FMNL1, FMNL2, FMO2, FMOD, FN1, FNBP1L, FNDC1, FOCAD, FOLH1, FOSL1, FOSL2, FOXA1, FOXF1, FOXM1, FOXO1, FOXRED1, FRAS1, FREM1, FREM2, FREM3, FRMD3, FRMPD1, FRMPD2, FRMPD4, FRY, FSD1L, FST, FSTL4, FSTL5, FUT8, FUT9, FXYD6, FZD6, FZD9, G6PC2, G6PD, GAB2, GABARAPL1, GABARAPL2, GABBR2, GABRA3, GABRA4, GABRA5, GABRB3, GABRE, GABRG1, GABRG2, GABRQ, GAD2, GAL, GAL3ST4, GALNT12, GALNT14, GALNT15, GALNT16, GALNT17, GAREM2, GARNL3, GART, GAS2, GAS2L3, GAS7, GATB, GATD3, GBP1, GBP2, GBP3, GCNA, GCOM1, GDA, GEMIN4, GFAP, GFM1, GFM2, GFOD1, GFPT2, GFRA1, GFRA2, GGH, GINS1, GJC1, GJD2, GLMN, GLO1, GLRA3, GLRB, GLRX, GLYATL1, GMEB1, GMEB2, GNA14, GNAI1, GNAQ, GNAT2, GNB2, GNB3, GNB4, GNG2, GNG4, GNGT2, GOLGA8B, GOLM1, GPALPP1, GPC4, GPD1, GPLD1, GPN3, GPR12, GPR155, GPR158, GPR161, GPR173, GPR22, GPR26, GPR27, GPR83, GPRASP2, GPRASP3, GPRC5A, GPRC5B, GPRC6A, GPSM2, GREM1, GREM2, GRHL1, GRIA3, GRID1, GRIP1, GRIP2, GRK1, GRK7, GRM1, GRM3, GRM8, GRSF1, GSDMD, GSTM1, GSTO2, GTF2H2, GTSE1, GUCA1A, GUCA1C, GUCY2D, GYG1, GYPC, H1-0, H1-3, H1-5, H2AC11, H2AC14, H2AC16, H2BC3, H3C14, H3C4, H3C6, H3C8, H4C9, HABP4, HAP1, HAPLN1, HAS1, HDIP1, HDLBP, HEATR3, HECA, HELLS, HEPACAM, HEPH, HEY1, HEY2, HGD, HHIP, HIC1, HIGD1A, HINT3, HIVEP3, HLA-B, HLA-DPB1, HLA-F, HMGCLL1, HMX1, HNMT, HOMER1, HOPX, HOXB5, HPGD, HPSE, HR, HRH1, HS6ST2, HSBP1, HSD3B7, HSFY2, HSPB8, HSPBAP1, HTR2A, HUS1, HYI, ICAM1, ICMT, ID1, ID2, ID3, ID4, IDE, IDH2, IDS, IER5L, IFFO2, IFI16, IFI27, IFI27L1, IFIT3, IFIT5, IFNGR1, IFT22, IFT25, IFT57, IFT74, IGF2, IGFBP5, IGFBP6, IGSF1, IGSF11, IKBKE, IKBKG, IKZF3, IL10RB, IL13RA1, IL13RA2, IL15, IL17RB, IL17RD, IL18BP, IL1A, IL1RAPL1, IL33, IL6, IL6ST, IL7, IL9R, ILDR2, IMMP1L, IMPDH1, IMPG2, INAFM1, INAFM2, INPP4A, INPP5F, INTS7, INTU, IP6K3, IRAG2, IRF7, IRS1, IRX6, ISG15, ISL2, ISLR2, ISYNA1, ITGA7, ITGA8, ITGA9, ITGB1BP1, ITIH5, ITM2C, ITPRIP, ITPRIPL1, ITPRIPL2, IVNS1ABP, JADE1, JAK2, JAKMIP2, JAM3, JOSD1, JPH1, JPH4, JPT1, JPT2, JRK, JUP, KALRN, KBTBD12, KCNB2, KCNC4, KCND2, KCNE1, KCNF1, KCNG3, KCNH6, KCNH8, KCNIP2, KCNJ14, KCNJ2, KCNJ3, KCNJ4, KCNJ9, KCNK12, KCNK2, KCNK5, KCNMB4, KCNQ2, KCNQ3, KCNQ4, KCNT1, KCNV2, KCTD12, KCTD6, KCTD8, KDM2B, KDM4C, KDM7A, KHDRBS2, KIAA0930, KIAA1549L, KIAA1755, KIF11, KIF14, KIF15, KIF1C, KIF26A, KIF26B, KIF2A, KIF2C, KIF3C, KIF5A, KIFC1, KITLG, KLF11, KLF13, KLF5, KLF7, KLHDC8A, KLHL41, KLHL5, KLHL8, KLKB1, KNL1, KRABD2, L3MBTL3, L3MBTL4, LAMA1, LAMC1, LAMC2, LANCL1, LBH, LBHD1, LCORL, LCTL, LDAF1, LDAH, LDHC, LDLR, LDOC1, LGALS3BP, LGALSL, LGMN, LGR4, LHFPL2, LHX3, LHX4, LIMA1, LINC02798, LIPG, LIPH, LIPT2, LIX1L, LMNB1, LMO3, LMOD1, LNP1, LOC102723475, LOC102724652, LPAR6, LPIN2, LRATD1, LRFN2, LRFN5, LRIG1, LRIT3, LRP10, LRP1B, LRP5, LRRC17, LRRC37A, LRRC37A2, LRRC37A3, LRRC53, LRRC55, LRRC7, LRRC8B, LRRC8C, LRRC8D, LRRN1, LRRTM1, LRRTM3, LSAMP, LSG1, LTBP1, LTBP2, LTBP3, LUM, LURAP1, LUZP2, LY6E, LY6H, LY75, LYNX1, LYPD2, LYPLA1, LYSET, LYSMD2, LZTFL1, LZTS1, M6PR, MAGED4B, MALT1, MAML2, MAML3, MANEAL, MAP1A, MAP1S, MAP2, MAP2K6, MAP3K20, MAP3K7CL, MAP4K2, MAP6, MAP7D2, MAPKBP1, MAS1, MASP1, MBNL1, MBNL3, MC4R, MCF2, MCF2L, MCF2L2, MCHR1, MCM6, MCOLN2, MCU, MCUR1, MDFI, MDGA2, ME2, MEF2C, MEGF6, MEGF9, MEIS2, MESP2, METRN, MEX3B, MFF, MFSD11, MGAT4C, MGME1, MGST3, MICA, MICB, MIDN, MINPP1, MIS18BP1, MIX23, MKI67, MKRN3, MLC1, MLEC, MLYCD, MMGT1, MMP15, MMP2, MMP24, MN1, MOAP1, MOB3C, MOBP, MORC2, MORN5, MPC2, MPP4, MPP7, MPPED1, MPST, MPZL3, MR1, MRC2, MREG, MRI1, MRO, MRPL13, MRPL15, MRPL38, MRPS18C, MRPS6, MRS2, MSANTD3-TMEFF1, MSH2, MSN, MSRA, MT-ATP6, MT-ND2, MTAP, MTERF3, MTHFD1, MTHFS, MTLN, MTPAP, MTUS1, MVB12B, MX1, MXRA5, MYBL2, MYC, MYCBP, MYH14, MYL4, MYLIP, MYLK, MYOCD, MYOT, MYOZ1, MYPN, MYT1, MYT1L, MYZAP, NAA10, NAA50, NAA60, NACAD, NAGPA, NALF1, NANOS1, NAPG, NAT1, NAV3, NBEA, NCAM2, NCAN, NCAPG2, NCS1, NDFIP1, NDRG1, NDRG3, NDST2, NDUFB1, NDUFB3, NDUFV2, NEBL, NEFM, NEIL2, NEK10, NEK2, NELL1, NETO1, NEU3, NEURL1, NEUROD4, NEUROD6, NEXMIF, NF1, NFIA, NHSL2, NIPA2, NIPAL2, NKAIN3, NKIRAS1, NKRF, NLGN3, NLK, NME1, NMNAT2, NMRK1, NNAT, NOMO3, NOTCH1, NOTCH3, NOX4, NOXA1, NPHP1, NPNT, NPPC, NPTN, NR2C2, NR2F2, NR2F6, NR3C1, NR4A3, NRG3, NRK, NRP2, NRXN1, NRXN2, NSF, NSG1, NSG2, NT5DC3, NTRK3, NUDT10, NUDT11, NUFIP1, NUSAP1, NUTM2A, NUTM2D, NUTM2E, NWD2, NXPH4, NYAP1, OAS3, OCA2, OLAH, OLFML2B, OLIG1, OLIG2, OPCML, OPN1LW, OPN1MW, OPN1MW2, OPN1MW3, OPN3, OPRD1, OPRK1, OPRM1, OR6J1, ORMDL1, ORMDL2, OSBPL5, OSBPL6, OSBPL9, OSCP1, OSMR, OSTN, OTOGL, OTX1, P2RY2, PABPC4, PABPC5, PAFAH2, PAK1, PAK3, PAK6, PALD1, PALS2, PANK3, PANX1, PAPOLG, PARD6B, PARD6G, PARP1, PAWR, PAX5, PAX8, PBK, PBX1, PCBD1, PCBD2, PCDH11X, PCDH11Y, PCDH19, PCDH20, PCDH7, PCDH9, PCDHA10, PCDHA12, PCDHA2, PCDHA3, PCDHA5, PCDHA6, PCDHA7, PCDHA8, PCDHA9, PCDHB12, PCDHB16, PCDHB5, PCDHB8, PCDHB9, PCDHGA1, PCDHGA10, PCDHGA3, PCDHGA4, PCDHGA7, PCDHGB2, PCDHGB3, PCDHGC3, PCLAF, PDC, PDE10A, PDE4B, PDE6C, PDE6H, PDE7B, PDGFRA, PDLIM1, PDZRN4, PEG10, PELI1, PER2, PEX11A, PEX11B, PEX26, PEX5, PEX5L, PEX7, PGAM2, PGM2L1, PHACTR3, PHEX, PHKA1, PHLDB1, PHOX2A, PHYHIP, PHYKPL, PIAS1, PIAS3, PIGF, PIGH, PIMREG, PITPNC1, PITX1, PIWIL2, PKNOX2, PLA2G4B, PLA2G5, PLA2R1, PLAAT5, PLAGL1, PLCXD1, PLCXD3, PLD4, PLD6, PLEC, PLEKHA5, PLEKHO1, PLGLB2, PLOD1, PLOD3, PLP1, PLPP2, PLPP3, PLPP6, PLPPR1, PLPPR2, PLPPR5, PLXNB2, PLXNB3, PLXNC1, PM20D2, PMFBP1, PMP2, PMP22, PNMA6A, PNMA8C, PNPLA4, POC1B, POLE4, POLR2J2, POLR2K, POLR3C, POMZP3, POSTN, POTEE, POTEF, POTEI, POU2AF1, POU3F3, POU3F4, POU5F1, PPA1, PPEF1, PPIF, PPIL3, PPM1H, PPOX, PPP2CB, PPP2R2C, PPP3CC, PPP4R4, PPP6R1, PPRC1, PPWD1, PRADC1, PRC1, PRCD, PRELID2, PRICKLE2, PRKAB2, PRKCB, PRKCH, PRKG2, PRKX, PRMT2IP, PROKR1, PRPH, PRPS2, PRR11, PRR15, PRR16, PRR5, PRRG3, PRRX1, PRXL2A, PSD2, PSENEN, PSKH2, PSMB2, PTAR1, PTCH1, PTGR2, PTPN3, PTPRD, PTPRO, PTPRS, PTPRT, PTPRZ1, PTTG1, PTX3, PWP2, PWWP2A, PXDN, PXMP2, PYGB, QKI, RAB15, RAB29, RAB31, RAB3GAP1, RAB41, RAB6B, RAB7B, RABL3, RACGAP1, RAD17, RAI1, RAI14, RALYL, RAMP1, RANBP3L, RAP2B, RARG, RASA4, RASA4B, RASGEF1A, RASGEF1B, RASL11B, RASSF10, RAVER2, RAX2, RB1, RBBP5, RBFOX2, RBM23, RBM44, RBMS3, RBP4, RBPMS, RCAN2, RCAN3, RCN1, RCVRN, RD3, RDH12, RDH8, REC8, RECK, REEP1, RELL2, RETSAT, RFC4, RFTN1, RGMA, RGMB, RGPD1, RGPD2, RGS11, RGS16, RGS4, RGS6, RGS7, RGS7BP, RGS9, RGS9BP, RHOBTB1, RHOBTB2, RHOF, RHOT1, RIDA, RIMBP2, RIMS1, RIMS2, RIN2, RIPK2, RIPOR2, RIPPLY2, RLBP1, RLN2, RMDN1, RMDN2, RNASE4, RNASEL, RNF112, RNF114, RNF115, RNF135, RNF149, RNF170, RNF19A, RNF19B, RNF212, RNFT1, ROBO1, ROPN1B, ROR1, RORA, RPGRIP1, RPLP2, RPRM, RPS26, RPUSD3, RRAGD, RRH, RRM2, RRP1B, RS1, RSRC2, RSRP1, RTBDN, RUNX2, RWDD2B, RXFP1, RXFP3, RXRG, RXYLT1, S100A11, SACK1D, SALL3, SAMD15, SAMD4A, SAMSN1, SATB2, SAXO5, SBK1, SCARA3, SCARB1, SCARF2, SCD, SCD5, SCG2, SCG3, SCGN, SCIN, SCN1A, SCN3A, SCN4B, SCN9A, SCNN1B, SCRG1, SDC1, SDC3, SDHA, SDK2, SEC22A, SELENON, SELENOP, SEMA3B, SEMA4C, SEMA5A, SEMA6A, SEPTIN10, SEPTIN11, SEPTIN2, SEPTIN3, SEPTIN5, SERF1A, SERHL2, SERPINA5, SERPINB1, SERPINC1, SERPINE1, SERTAD1, SERTAD4, SERTM1, SETD7, SEZ6L, SFMBT2, SGO1, SH3BP5, SH3GL2, SH3PXD2B, SH3RF3, SHC4, SHE, SHISA6, SHISA7, SIAH1, SIPA1, SIX6, SLA, SLAIN1, SLC10A4, SLC12A2, SLC12A5, SLC12A8, SLC13A2, SLC15A4, SLC16A7, SLC17A6, SLC1A1, SLC1A7, SLC24A2, SLC24A3, SLC24A4, SLC25A17, SLC25A18, SLC26A2, SLC29A4, SLC2A10, SLC2A13, SLC2A9, SLC35D2, SLC35E2B, SLC35F4, SLC38A1, SLC38A3, SLC38A9, SLC46A3, SLC49A4, SLC4A4, SLC60A1, SLC6A17, SLC7A11, SLC9A2, SLCO1C1, SLCO2A1, SLFN11, SLIT1, SLITRK2, SLITRK4, SLITRK6, SMAD7, SMAD9, SMC2, SMG9, SMIM13, SMIM20, SMIM38, SMIM45, SMIM8, SMS, SMTN, SNAP25, SNAP91, SNPH, SNX10, SNX5, SOD2, SORCS3, SOWAHC, SOX1, SOX13, SOX21, SOX4, SOX7, SP5, SP9, SPAG16, SPATA20, SPATA31F3, SPATS2L, SPEF1, SPIN4, SPINK4, SPIRE1, SPOCK2, SPOP, SPRING1, SPRN, SPRY2, SPTBN5, SQLE, SRC, SRGAP2B, SRGAP2C, SRGN, SRPRB, SS18L1, SST, ST18, ST3GAL5, ST8SIA4, STAC, STAT4, STAT6, STEAP3, STIM2, STK17A, STK17B, STK32B, STK35, STK39, STMN2, STMN4, STOX2, STPG2, STRA6, STX12, STX18, STX1A, STX1B, STX6, STXBP6, SULF2, SURF6, SUSD1, SVEP1, SWAP70, SYBU, SYN2, SYNE3, SYNGAP1, SYNJ2, SYNPO, SYNPO2, SYT10, SYT16, SYT2, SYT5, SYT7, SYTL5, TAF12, TAF9, TAFA1, TAFA2, TAFA4, TAFA5, TAMALIN, TAPT1, TBC1D16, TBC1D3, TBC1D30, TBC1D3E, TBC1D3H, TBC1D3I, TBCA, TBR1, TBX5, TCEAL6, TCF7, TENT5A, TGFB1, THBD, THBS1, THBS2, THBS4, THEM4, THEM6, THNSL2, THOC5, THOC7, TIAM2, TIGAR, TIMP2, TIPE1, TLK2, TLN1, TLR1, TLX2, TM9SF2, TMA7, TMBIM1, TMBIM4, TMCC3, TMCO1, TMEFF1, TMEFF2, TMEM128, TMEM132B, TMEM134, TMEM135, TMEM14A, TMEM14B, TMEM151B, TMEM163, TMEM177, TMEM178B, TMEM200C, TMEM230, TMEM239, TMEM244, TMEM254, TMEM255A, TMEM263, TMEM44, TMEM50B, TMEM60, TMEM61, TMEM65, TMEM69, TMEM70, TMEM72, TMEM80, TMIGD3, TMSB15A, TMT1A, TMTC1, TMTC2, TMX4, TNC, TNFAIP1, TNFRSF10A, TNFRSF10D, TNFRSF21, TNIP3, TNNT1, TNS2, TNS3, TNXB, TOMM70, TOP2A, TOX, TP53BP2, TPD52, TPM4, TPPP, TPRG1L, TPX2, TRAK1, TRAM1L1, TRAPPC13, TRAPPC4, TRDN, TRIB2, TRIM28, TRIM36, TRIM45, TRIM47, TRIM6, TRIM61, TRMT11, TRMT44, TRNP1, TRPC7, TRPM6, TRPV3, TSGA10, TSHR, TSHZ1, TSNARE1, TSPAN13, TSPYL2, TTC13, TTC23L, TTC9B, TTI1, TTL, TTYH3, TUBA1C, TUBB2A, TUBB3, TUBB4A, TUBGCP5, TULP1, TUNAR, TVP23C-CDRT4, TXNDC5, TXNIP, TYSND1, UBA3, UBA7, UBALD2, UBE2A, UBE2C, UBE2N, UBE2O, UBE2Q2, UBE4B, UBFD1, UBLCP1, UBXN8, UCKL1, UFSP2, UGCG, UHRF1, ULK1, UNC119, UNC5D, UQCC2, UQCR10, USH1C, USP12, USP27X, USP46, UTP11, UTRN, VAMP1, VANGL1, VARS1, VAT1, VAV2, VCAN, VRK3, VSNL1, VSTM2A, VSTM2B, VSTM2L, VTN, WAPL, WARS2, WASF1, WASF2, WASHC3, WDR24, WDR44, WDR47, WFDC1, WWC3, XK, XKR4, XKR9, XPO4, XRRA1, YAP1, YEATS2, YIPF1, YPEL1, YPEL5, ZBED11, ZBTB12, ZC3H14, ZCCHC12, ZCCHC24, ZDHHC2, ZEB1, ZFHX4, ZFP28, ZFP41, ZFPM2, ZFYVE27, ZHX2, ZIC2, ZIC4, ZMYND12, ZNF100, ZNF124, ZNF132, ZNF134, ZNF16, ZNF185, ZNF212, ZNF217, ZNF233, ZNF26, ZNF283, ZNF3, ZNF30, ZNF300, ZNF354C, ZNF367, ZNF395, ZNF43, ZNF454, ZNF471, ZNF484, ZNF501, ZNF528, ZNF534, ZNF558, ZNF560, ZNF572, ZNF596, ZNF597, ZNF66, ZNF667, ZNF681, ZNF697, ZNF699, ZNF704, ZNF711, ZNF717, ZNF728, ZNF768, ZNF780B, ZNF860, ZNF879, ZNRF2, ZSWIM5, ZXDA

Column: Table6.xlsx-Supplementary_Table_S5-Unnamed_5
Genes (45): ARR3, CES1, CNGA1, CNGA3, CNGB3, CRABP1, GNA14, GNAI1, GNAT2, GNB3, GNGT2, GPC4, GRK1, GRK7, GUCA1A, GUCA1C, GUCY2D, LDLR, LRP10, NAA10, OPN1MW, OPN1MW2, OPN1MW3, PDE6C, PDE6H, PPEF1, PRKCB, PRKCH, RARG, RBP4, RCVRN, RDH12, RDH8, RETSAT, RGS9, RGS9BP, RLBP1, RXRG, SCARB1, SDC1, SDC3, SLC24A2, SLC24A3, SLC24A4, STRA6

Column: Table4.xlsx-Supplementary_Table_S3-Unnamed_5
Genes (123): AANAT, AIFM1, AIFM2, AIPL1, API5, APOE, AREL1, ARR3, ATG12, ATG5, ATG7, ATG9A, ATG9B, BAD, BAX, BCL2, BFAR, C1QL1, C1QL2, CA10, CAAP1, CACNG3, CADPS, CAMK2B, CAMKV, CASP10, CASP3, CASP6, CASP7, CASP8, CASP9, CCAR1, CD9, CHN2, CMYA5, CNGA1, CNGB1, CNGB3, CNN3, CNTNAP2, CRABP1, DDIAS, DDIT3, FCER1G, FRMPD4, FRZB, GABRA2, GAD1, GAD2, GFRA2, GLUL, GNAT1, GNAT2, GNB1, GNGT1, GNGT2, GRIA4, GRK7, GRM6, GUCA1C, HES1, HLA-DRA, HS3ST3A1, IGF1, IGSF21, IMPG1, KCNB2, LAMP5, LAPTM5, LHX1, LRTM1, LY6H, MAP1LC3A, MAP1LC3B, MOAP1, MYL4, NAIF1, NAT16, NEUROD4, NR2E3, ONECUT1, ONECUT2, ONECUT3, OPN1LW, PDC, PDE6A, PDE6C, PDE6G, PDE6H, PEX5L, PLXDC1, PPP1R13B, PRPH2, PTGDS, PVALB, RAB41, RBFOX1, RGR, RHO, RLBP1, RP1, S100A11, SAG, SIVA1, SLC1A3, SLC24A2, SLC32A1, SRGN, STPG1, SYNPR, SYT6, TF, TFAP2A, TFAP2B, TMEM176B, TMEM215, TMOD1, TNR, TP53AIP1, TRDN, TRPM1, VIM, WIF1

Column: Table5.xlsx-Supplementary_Table_S4-Unnamed_5
Genes (79): ACBD5, ADAM9, ADAMTS10, ADAMTS18, ADGRV1, B3GLCT, CAPN5, CC2D2A, CDH23, CHST6, CLRN1, CNGA1, CNGA3, CNGB3, CNNM4, CRYAA, DCN, DHDDS, DTNBP1, FRAS1, FREM1, FREM2, GNAT2, GRIP1, GRK1, GUCA1A, GUCY2D, HMX1, IMPDH1, IMPG2, JAM3, KCNV2, KIF11, LRIT3, LRP5, LTBP2, LZTFL1, NAA10, NEK2, NPHP1, OCA2, OPN1LW, OPN1MW, PDE6C, PDE6H, PEX11B, PEX26, PEX5, PEX7, PHOX2A, PLA2G5, POC1B, PRCD, PTCH1, PXDN, RAB3GAP1, RAX2, RB1, RBP4, RD3, RDH12, RGS9, RGS9BP, RIMS1, RLBP1, RPGRIP1, RS1, SH3PXD2B, SIX6, SLC4A4, STRA6, TUBB3, TULP1, UNC119, USH1C, VCAN, YAP1, ZEB1, ZIC2
